Paper: PMC10792142
Source: Rummagene, which extracts columns of genes from supplementary tables. Genes are given as human symbols even where the study used another organism, and not in the table's order.

Column: 12672_2024_Article_864.nxml-Table_2-Gene_markers
Genes (35): CCL2 CCR7 CD163 CD19 CD1C CD2 CD3D CD3E CD68 CD79A CD86 CD8A CD8B CEACAM8 CSF1R HLA-DPA1 HLA-DPB1 HLA-DQB1 HLA-DRA IL10 IRF5 ITGAM ITGAX KIR2DL1 KIR2DL3 KIR2DL4 KIR2DS4 KIR3DL1 KIR3DL2 KIR3DL3 MS4A4A NOS2 NRP1 PTGS2 VSIG4

Column: 12672_2024_Article_864.nxml-Table_3-Gene_markers
Genes (31): BHLHE40 CCR7 CCR8 CD4 CD69 CX3CR1 CXCL13 CXCR3 CXCR6 DUSP4 FCGR3A FGFBP2 FOXP3 GZMA GZMK HAVCR2 IFNG IL2RA IL7R LAG3 LAYN MYADM SELL STAT1 STAT4 STAT5A STAT6 TBX21 TGFB1 TNF TNFRSF9
